Paper: PMC11004651
Source: Rummagene, which extracts columns of genes from supplementary tables. Genes are given as human symbols even where the study used another organism, and not in the table's order.

Column: main.nxml-Table_7-Unnamed_1
Genes (5): F7, RPS17, F9, RPS5, F11

Column: main.nxml-Table_8-Unnamed_1
Genes (10): F8, RPS17, F3, F5, F12, MAMLD1, RPS13, RPS5, RPS16, RPS15

Column: main.nxml-Table_9-Unnamed_1
Genes (7): F9, F7, RPS18, RPS15, PSMD1, F8, RPS17
